Paper: PMC12840492
Source: Rummagene, which extracts columns of genes from supplementary tables. Genes are given as human symbols even where the study used another organism, and not in the table's order.

Column: cimb-48-00093.nxml-Table_2-Gene_Name
Genes (7): CRYM, EDN2, KITLG, MAPK1, MAPKAPK3, MLPH, P2RX7

Column: cimb-48-00093.nxml-Table_2-Gene_Name_1
Genes (6): ARHGAP44, IGF2BP3, IQGAP2, LYNX1, SCUBE3, TGM6
